Gene lists read by software from the paper's tables and supplementary files (Rummagene). Names were converted to human gene symbols, whatever the organism studied; row order is not kept.

Genes (5): METTL3, VIRMA, ALKBH5, YTHDF2, HNRNPC
Column: 12943_2020_Article_1207.nxml--Molecule
Caption: m6A writers, erasers, and readers in terms of both their expression and functions (Table **2**)  Multiple functions of noncoding RNAs in m6A mRNA modificationMETTL3KIAA1429ALKBH5YTHDF2HNRNPC

Paper: PMC7243333
